Gene lists read by software from the paper's tables and supplementary files (Rummagene). Names were converted to human gene symbols, whatever the organism studied; row order is not kept.

Genes (7): BUB1B, DLL4, DNAJB1, DUOX1, DUOX2, DUOXA1, TP53BP1
Column: v1.xml-Table_2-Human_Gene_Symbol

Paper: PMC6939890
